Paper: PMC2730749
Source: Rummagene, which extracts columns of genes from supplementary tables. Genes are given as human symbols even where the study used another organism, and not in the table's order.

Column: mv-v15-1664.nxml--Gene
Caption: generate standard curves. The sequences of primers used in real-time PCR are shown in **Table 1**  Primers used for quantitative RT–PCR of selected genes in human ONH astrocytesADCY3RADCY9CAP2PTHLHPDE7B18SRPL13A
Genes (6): PTHLH, PDE7B, ADCY3, ADCY9, CAP2, RPL13A
